Paper: PMC13530516
Source: Rummagene, which extracts columns of genes from supplementary tables. Genes are given as human symbols even where the study used another organism, and not in the table's order.

Column: sj-pdf-3-tam-10.1177_17588359261481797.pdf-0-Gene
Genes (21): ACTN3, PON1, CLDN4, ACSL4, CYP8B1, GPX2, FDPS, AKR1C3, PLCG1, GNPAT, TXNRD1, CLDN6, SQLE, NOX1, ACAT1, MMP9, PTK2, ACLY, AKR1C2, CTSA, CYP2C9
